Gene lists read by software from the paper's tables and supplementary files (Rummagene). Names were converted to human gene symbols, whatever the organism studied; row order is not kept.

Genes (238): KRT80, RIC8B, STEAP4, CUX2, RNF144B, IL17RD, HGF, CLSTN2, CDCP1, LFNG, KRT19, RIMS2, GREM1, GULP1, PDE10A, GBP3, SLC5A1, TTYH3, OTULINL, RUNX1, OPRK1, CHST2, EML6, RLN1, CASP2, LDHA, MCCC2, SLC16A1, ENPP5, SEPTIN9, ISLR, PTK6, FAM13C, ADPRH, ADM, ANXA1, ADD2, PLEKHG1, LAMA3, CACNB4, ANK1, SFTPA2, S1PR3, PLA2G2A, COL9A2, HHIP, SH3PXD2A, THBS2, KRT10, ANK3, PLEKHG4B, GJB2, LYZ, ATP8A2, FRK, S100A10, AMPD3, SOCS2, ALOX15B, COL12A1, PCDHB3, CDC42EP1, PARM1, PDLIM3, GGH, HJURP, RPL12, C3, SCAMP5, RPL8, MAPK4, RPS5, HIP1, RYR2, PPARG, ZNF395, CLDN1, C1orf115, EEF1A2, RARG, MYC, BACE2, RPL7, CYP1B1, SFRP4, RPS3A, POPDC1, SDC4, THSD7A, GPRC5A, FAM171A1, NTNG2, SPTSSB, F3, SOX9, DMRTA1, SORD, HDAC9, PKNOX2, MRPS27, SLC16A9, SDC1, UCP2, ITPR1, CDH3, PCDHB16, AK5, ELF5, QPCT, FDFT1, BNIP3L, ESRRG, COMP, CDKN2A, SLC39A6, GLIPR2, GALNT12, CHI3L1, LAMC2, HLA-DRB5, NGEF, PCDHB5, CSGALNACT1, ANXA2, COL5A2, ZNF608, NCALD, DMXL1, DMKN, CPPED1, MYBL2, ZNF697, SPON2, SOD3, NUDT10, ZC4H2, SLITRK4, ANKRD29, NDRG1, IFI6, FYB2, VCAN, SYT1, ELF3, TLE1, CXCL14, TMEM26, GNA15, ITGA11, VXN, HMGCS2, AEBP1, SERPINA1, ADRB1, EIF3E, RPL22L1, SMS, MDFI, SLC6A11, MMP9, GPC1, RPL17, VGLL3, RRM2, BHLHE40, PGAP6, ST6GALNAC5, TMEM150C, PCDHB7, PLAT, CHGA, SYT7, CAMK2N1, VWA1, ELOVL2, SLC7A5, VSTM2L, KCNK3, GOLM1, RPS27, RPS18, PPP1R1B, OAS3, KITLG, ATP11A, APOD, CDH1, PFKL, CCSER1, NEFH, NFIX, LBH, MMP14, TMCC3, CPNE2, PTPRM, WNK2, SLC39A8, IGF1, MUC1, DAB2IP, FABP5, AGRN, FAM149A, MME, RPS8, WNT11, MMP15, LRP1, ADAMTSL1, PFKFB3, CKAP2, MYH14, DPYD, TNFRSF12A, SLC16A10, DDIT4, ARHGEF3, KL, RPS6, CELSR3, SDK1, ERG, PIGR, GUCY1A1, CRIP2, TNFRSF21, AGR3, CTSB, SORL1, ISG15, KLF5, KIF12, PLA1A, LCN2, ADD3, RPL26, SPP1
Column: mmc3.xlsx-S3_CoxRidge_coefficient-Symbol

Genes (984): SFXN4, MFAP5, RPS27, ZNF577, LRRC14, HJURP, AIFM1, CALR, NHSL3, LPL, HEPACAM2, RAC3, VIPR1, TFPI2, GSTZ1, SLC44A4, SLC7A11, RIMKLA, AMACR, RPLP1, MIA, TRIB3, SPON2, HSPD1, TMEM97, TP53INP1, SEC23B, AKR1A1, BDH1, PTPRT, ANKRD18B, PATE2, CERS1, E2F5, DSCC1, TRPM4, CNDP2, EPPK1, MMP9, SLITRK5, PDE1A, HMMR, PCBD1, CISD3, MZB1, PTPRN2, FGFR3, TMPRSS11E, RPS3, WNT5A, LMNB1, MAPK15, CAMSAP3, H2AJ, ZNF623, USP43, RACGAP1, KLK4, TWIST1, KNL1, MEX3A, H2AC11, KCNJ11, PEX10, AGTR1, PHF8, CRACR2B, ICA1, RACK1, SPRING1, BCHE, NDUFV2, HACD2, ASS1, NAALADL2, CYP2J2, BIRC5, KLF15, H3C10, KRT18, MANF, AZIN1, ZNF322, ACP5, CCNG2, HID1, RPS10, CADM1, GPR158, PAICS, RPL41, MYB, SIM2, COMP, MANEAL, SORD, SYNE4, BYSL, PPP1R9A, MCMDC2, KCNN2, SIX4, ELL3, ODC1, PTTG1, RPL14, BZW2, ENO1, COQ8A, KRT8, SPAG6, EDEM3, SPDEF, NLE1, SRPRB, RPL22L1, APLN, DLX1, RHOU, GLYATL1, TACSTD2, PCSK6, CAMK2N1, UGDH, COL28A1, NALF2, VPS13B, PLEKHH1, SLC25A5, TFF3, RIPK2, GNL3, HMG20B, ATP6V0E2, HPN, ZNF7, CRISP3, SHISA6, RPS21, RNF43, ANK3, UTS2B, NOX4, CST4, TRPV6, ELOVL2, AIF1L, SRD5A3, RABEP2, MAPK4, CA13, ATP5MC2, SERINC2, COL11A1, RPL18, SLC43A1, LACTB2, OR51E2, ADAMTSL1, KCNJ2, NSMCE1, REPIN1, NCAPH, CREB3L1, POC1A, PPFIA3, RPL7, WNT11, IQGAP3, GRINA, MBOAT2, SGO1, TK1, H2BC13, SH3RF1, MISP, MYL2, TRIM68, NTNG2, ZNF620, CDCA3, RPS6KA6, CHRNA5, ZBTB7B, EIF3C, ENTREP1, PUF60, ANLN, CGN, CDCA5, ATP6V0B, CENPF, TMEM45B, CYC1, REEP6, FRMPD3, C9orf152, IL20RA, PLCH1, H2AC14, SLC17A5, FAM227A, TXN, SERP1, SLC52A2, INPP5J, ERGIC1, FOXA1, RPL36A, RPS28, UAP1, YRDC, HAGHL, SEMA3C, ZFP41, ONECUT2, LYPLA1, CST1, FAM117B, H2AC16, GLYATL3, UNC13B, ZWINT, CLGN, MYO6, CENPI, PYCR1, TMEM121B, ABCC4, SLC46A1, TBC1D30, TDRD1, IMPDH2, CHGA, C1orf226, RPL30, GCNT1, RASSF6, C3orf52, PPP3CA, RET, ARHGAP28, BRI3BP, CCNB3, TRIB1, ELMO3, BICD1, FAM221A, ATP8A2, SLC25A39, YDJC, STMN1, ADAM7, RITA1, SDHAF3, PPIA, MESP1, MELK, PUS7, CBS, GNB2, VPS28, NTAQ1, ZNF696, GREM1, PLEKHB1, VPS37C, PIMREG, WSB2, PCBP3, SLC44A5, FHIT, SAMD13, SLC39A6, ANPEP, TMSB15A, SHISA2, EEF1A2, ABT1, NKAIN1, RGL2, CXADR, STAP2, MIPEP, HMGA1, ALG8, ADM2, ERN1, RPS6, H2BC12, CDS1, RPS26, ZNF30, PKIA, COASY, XPO6, NHERF1, ZCCHC2, SBK1, POPDC3, CBX4, DSC2, HNF4G, SCAND3, SLC25A33, APOC1, SLC16A10, PMEPA1, IGSF21, SCIN, ZP3, INTS5, MCCC2, C1orf116, GRPR, ECT2, CFAP61, NWD1, ASF1B, ZSCAN31, EDARADD, DHCR7, TESMIN, SMIM22, PGM3, CAMK2B, C1orf210, GNAI1, KNSTRN, RPS18, TTLL12, AP1S3, NETO2, THBS2, GABRB3, MSI1, ASPM, B3GAT1, TM7SF2, IGFBP2, ARMC3, FMO5, TUBB4B, GLMP, SPP1, SNX22, TSPAN1, YPEL1, RPLP0, YIPF1, RAB25, IMPA1, GFUS, BAMBI, PHGR1, TP53I11, PRMT6, PGM2L1, PTPRJ, NAPRT, SLC27A4, RORC, EXOSC4, EXO1, SLC6A14, PPAT, COL22A1, SARDH, NADK, ADAM15, DHRS7, BUB1, MLPH, LAMTOR2, BBS4, DHTKD1, EIF2AK1, TOP1MT, SLC26A2, CPNE7, TMTC2, TRAF7, ERBB3, TET3, SQLE, KCNMB2, PLEKHS1, DCXR, SLC9A2, TIMM8A, SCRIB, EIF3H, MICAL2, SLC35A3, MON1B, MCM10, GPR160, SFRP4, RTN1, MYC, ADRB1, REPS2, KIF14, GCSAML, POLD2, RAB3B, CYP4F2, DARS2, SMS, ABHD2, NIPA1, TJP3, ERBB4, SLC35F1, SNX16, TMPRSS2, CENPA, VAMP8, EEF1G, KIF15, CLDN4, UNC5A, STARD3NL, CLBA1, MARCKSL1, PRDX4, SLC35D4, DDAH1, ATAD2, MIF, HEY2, DNPH1, CABP4, PHETA1, CAPS, PDE7A, DHCR24, PYCR3, MTERF3, ECHS1, MB, DIO1, STXBP2, DDT, SRM, FAM3B, MARVELD2, RPS19, MCRIP2, CENPU, CXCL14, ERVMER34-1, ALB, THEM6, CCDC78, LGI1, ZYG11A, ABHD11, ACSS1, SLC51A, PLS1, POU5F1B, ECI1, MAP2K6, ARFGEF3, BHLHA15, SMCO4, BEND3, ALOX15B, APMAP, RPL39, CSKMT, C1orf115, RHPN2, GPRIN2, PGAM5, MRPL15, DLGAP5, RPL13A, SKA3, ZSCAN16, CAMKK2, LSM4, GALNT3, WNT7B, TFAP4, TMEM184A, TRIM36, SEL1L, MAGI3, ATP8A1, CDK2AP2, CCDC110, POLR1F, GALE, ZNF239, DGAT1, ZNF697, GRB14, DDC, BANK1, UQCRH, FAM111B, GLRX2, BAIAP2, CDCA2, NCEH1, SAPCD2, ZNF737, PSAT1, ACER2, CNKSR2, CDC20, PWWP2B, MBP, LRATD2, TRAPPC9, DEPDC1B, RPLP2, RMI1, MRPL24, ZFAND1, HOXC4, SLC2A12, KIF18B, ELAVL2, RPL37A, OTOGL, KLK3, ASRGL1, CDCA8, ACSL5, TMEM250, IRX2, TXNDC5, MPC2, BIK, GABRG3, POTEJ, HNRNPF, ELOVL7, CHI3L1, XTBD1, HCAR1, COX5A, TPRN, ALKBH2, COL9A2, CANT1, BEND4, SFTPA2, GPT2, FOXD1, CYBC1, SPOCK1, TMEM178B, MAL2, GTSE1, ACVR2B, SPINK1, RABIF, PIGM, MTARC1, GALNT7, MLEC, CLDN3, SLC10A5, NANS, GRIN3A, MDH2, BRI3, CCDC86, OCLN, ENTPD5, RPS8, H2AC13, MRPL13, PDE3A, TMEM132A, PRR16, NDUFB9, TNFSF10, DCAF13, FBXO46, TMTC4, PAQR4, MARS2, FOLH1, SERPINI1, RHPN1, MPST, NUSAP1, CCNB2, PPP1R14B, LIG3, GRAMD1C, NUAK2, ENPP3, KIF11, MCM2, GJB1, H3C2, CDKN2C, CORO1B, RPL36, PABPC1, FNBP1L, RNF41, KLK11, ADTRP, SPINT1, RPS15, GAL, VSTM2L, TSPAN13, GCN1, RAB17, ITGBL1, BCAT2, GPAA1, FAM222A, ARHGEF16, PLP1, APOL4, AGR2, CYB561, ACSM1, SFXN2, TPX2, FAM174B, MINAR1, SACK1G, CCNB1, H1-5, MAD2L2, RGS10, FYB2, ESRP1, TOX3, SOWAHB, RPL12, GNMT, TMEM150C, KIFC1, SHMT2, AP1M2, TRPM8, SACK1H, RAB3D, TACC3, OVOL1, PRSS8, SPTBN2, TBC1D16, FANCE, OTX1, CLDN7, DOP1B, LUZP2, EEF1D, HM13, STK39, PLA2G2A, KIFC2, PTDSS1, SLC1A2, LCLAT1, BOP1, RALBP1, FZD8, SHROOM3, TRIQK, ZC3H3, ACTA1, TC2N, SI, RPL7A, OPRK1, HK2, LRRC8E, PLK1, CERS4, PREP, NECTIN4, UGT2B11, BSPRY, TDRKH, ZFTRAF1, SLC16A1, EPHA10, CDON, PDLIM5, SLC7A1, IGSF9, SEC11C, TBL1Y, CBX8, GCDH, DNASE2B, DUS1L, GDPD1, RPS14, PODXL2, CLPB, CYP1B1, SLC29A2, MYBL2, RNF157, AURKA, RUSC1, CDK5R1, DAPK1, CCDC85C, CHMP4C, MTFR1, ACLY, DNAH8, DEPDC1, TMED3, CECR2, WWP1, EIF5A, HPGD, TUT7, ALCAM, B3GALT6, CYB5A, MUC13, PKMYT1, MROH1, TUFT1, SLC6A8, GRHL2, PTP4A3, MAB21L3, PARP10, FABP5, MMP11, TTK, KLK12, EZH2, GOLM1, ELOVL5, BAIAP2L1, TROAP, FLAD1, ATP2C1, COL12A1, SYBU, SLC33A2, DNAH5, TOP6BL, ARHGAP39, DEUP1, GNPNAT1, POLQ, DSP, CDK19, RGPD5, XBP1, SLC22A23, ZBTB42, PPFIA2, KPNA2, PLIN5, SLC2A1, SLCO1A2, SLC36A1, CPSF1, RPSA, EGF, MUC15, PDZK1IP1, FRMPD2, HOXB13, TTN, ZDHHC11, DCSTAMP, BARX2, PSD4, LAMP5, DYTN, HS3ST1, KLHL1, RPL18A, RPL29, HS3ST2, ADGRG2, TYW2, RALGAPA2, RPS12, ADPRHL1, GGCT, XYLB, STIL, SRD5A1, NKX3-1, SSTR1, ZFP69B, ST14, PAFAH1B3, SDK1, EPHA6, CGREF1, PCDH20, CNKSR3, CLDN8, NUDT19, TBX10, MYH2, FRAT2, B3GNT6, NECTIN3, OR51E1, RNFT2, UQCRQ, SGO2, SMPDL3B, ZBTB18, TPD52, CBX2, CSTF2, H2BC26, NHSL1, F5, BUB1B, CDC25C, PAIP2B, RPS4Y1, SLC38A11, ELFN2, IFI30, TUBB2A, ATP7B, PABPC1L, EPB41L4B, NPY, NME1-NME2, SGMS1, RRM2, GMDS, TNK2, SEC61G, RPL28, LIPH, ENDOD1, COL10A1, DBF4, LBH, HOXA9, DEPTOR, SLC19A1, SYNGR2, ASIC2, CDK1, RELN, COA7, TMEM192, DKK2, EXTL2, TIMELESS, ACACA, RPL35A, RRS1, FARSA, RPS5, EHF, RPL27A, UCP3, DMRTA1, TSPAN8, HSD17B10, MACIR, LRBA, MKI67, CRISPLD1, NEDD4L, SLC26A3, ILDR1, ST6GALNAC5, PPP1R16A, SIRAL2, UCK2, RPP25L, MNX1, METTL26, FBP1, PTGFR, SLC22A10, ACAD8, ZNF485, RPS2, SCD, GDF15, C4A, BRCA1, RPL15, RAP1GAP, STYK1, RTKN2, RAB6C, PUS3, PSCA, MRPS33, CORO2A, ALDH3B2, SV2C, CREB3L4, APH1A, MYBPC1, MYDGF, PKP3, H2AC17, CENPN, PPM1H, CRISP2, SPINT2, MRPL12, TOP2A, CCT3, ARFIP2, ZBTB10, LAD1, THBS4, ARHGAP32, CLDN15, ELF5, SESN3, ZNF707, INHBA, LRRC9, REXO2, MAK, DIRAS2, SLC6A11, FUT9, SLC4A4, RPL8, KLHDC9, CTNND2, HOXC6, ACTR3C, EPCAM, SMUG1, SSR2, NRXN3, KLK2, AHCY, FOXRED2, BNIP3, H2AC25, MAOA, SLC25A10, CCDC160, PTK6, FAM135B, LRATD1, CPNE4, KIF20A, UBE2T, ESRP2, ARHGEF26, SAMD5, PARD6B, BMPR1B, CDKN3, PDIA4, CCSER1, COLEC12, FKBP4, AK5, KLK15, ARHGDIG, H4C13, PCYT2, ZNF16, GPNMB, CTHRC1, C2orf72, CDR2L, CDC25A, CMTM4, PDIA2, FASN
Column: mmc3.xlsx-S4A_up_PCa_vs_benign-The_up-regulated_genes_in_primary_group_compared_to_benign_group

Genes (1874): CD22, SYDE1, CCL5, NID1, OLFML1, S1PR1, CFI, SERPINF1, TNS1, CCL19, PLPP7, HAAO, IGF2BP2, PHYHIP, ZNF662, FBXO17, ADIRF, BFSP1, FAM110C, CHD9, HOXD10, MSRB3, SCRG1, PCDH9, CD8A, FZD1, GJA1, LCP2, PRRX1, NTRK3, APP, WDR17, DES, GCNT4, CSMD3, TOX, STON1, IRF8, DDR2, SLITRK4, RND2, CACNA1C, TOX2, CMIP, ZNF215, WIPF3, RNASE4, RIPOR3, SERPINA1, CFL2, TRIP10, EIF5A2, PHACTR2, BNIP3L, PAPSS2, PDE1B, OLFML2B, DAAM2, RGS19, GIPC3, FBN1, ZEB2, TRIM29, FAT2, ALDH1L2, CPPED1, BIN1, QTMAN, SEMA5A, ENG, TUBE1, STARD4, KIRREL1, HOXD13, TTC39B, ST3GAL1, IGF2, ROBO1, AGT, COL23A1, FAM149A, RARG, PFKFB3, LAMB1, LMOD1, FOSL2, SLFN13, SHE, PDCD1LG2, TMEM107, COL15A1, DSC3, P2RX7, ASB2, SSTR2, CCL4L1, MAPRE2, RCAN2, BTBD19, ATP2B4, PDE7B, NEFH, CLEC2B, C12orf75, ACO1, PGM1, VMP1, TDRD3, PDK4, FRRS1L, KIAA0513, TSPYL5, SOX17, DPYS, TCF7L1, CPA6, DNAJB5, CHST11, AKAP7, PTN, MAP1A, ACACB, HSPB6, PDLIM1, NACAD, SNAP91, POGLUT2, HBEGF, BEND5, DGKG, FGF7, COL27A1, ADAMTSL4, NPTN, SLCO3A1, RGS1, OSR2, MBD5, ERG, BTK, MOB3C, DZIP1, ANK2, C1R, SERTAD4, CREB5, NR4A1, FAM135A, WIF1, SLC16A2, COL6A3, NR4A2, CACHD1, TULP1, SCPEP1, FTO, DCBLD2, KRT7, PI15, NEURL1B, CYP24A1, SYNE3, PGF, IER3, HUNK, MSN, MPP2, STX2, EGR1, NAP1L3, CUX2, DAB2IP, MYH11, PLAUR, ABCA8, CDK18, CDKL1, PALMD, FAM114A1, CLU, AQP5, RGS2, GOLGA8R, BHLHE40, HSPB8, RBP4, ANKRD13D, PDE5A, S100A6, SNX31, COL7A1, DMKN, TTC22, UNC5C, MPP3, GIPR, NEXN, KRABD1, NBL1, B3GNT9, CLDN11, IRAG2, ICAM1, KRT23, PGM5, CYBA, ADPRH, FLRT3, SOBP, RNF212, GABBR1, HHIPL1, MTUS1, ST6GALNAC4, PKIG, ITPRIP, ETNK2, RUNDC3B, CCL4L2, ATF3, TMEM117, CXCL8, PTGER2, KATNAL1, AKR1B1, PDE4A, PPARG, PLXDC2, TMEM156, DTHD1, PIK3R1, LRP1B, DOC2B, SLC35G1, PLSCR1, ZNF287, JUNB, SIK1, MRO, ITGB3, GBP3, CERCAM, RORB, JUN, WFDC1, OGFRL1, ITGA7, ANTXR1, PRKCA, LPP, INPP5D, HIF3A, ADAM22, TRERF1, BMP2, LCN6, NUDT7, SLMAP, SLC2A3, FBN2, CYP27A1, FCHO1, CLVS2, RBM38, GSN, PNMA1, NHS, TMEM273, TGFB1I1, GNB3, CEACAM6, LIF, GLRB, EFS, NRG2, TIPARP, CX3CL1, SYNE1, NCAM1, FZD7, NSG1, TFPI, SFRP1, NLRP1, PRODH, S100A4, ANTXR2, ANGPTL1, STOM, VAMP5, DUSP5, ITGA9, FAIM2, ITM2A, SPART, VSIG10L, MXRA7, PAMR1, PTCH2, ANP32E, PLEKHO1, PENK, SLIT2, MT1E, FKBP7, SULT1C4, KCNG1, PNISR, BACH2, GPC6, SAMD12, KLHL5, TNFAIP3, DDO, CORO1C, SFRP2, EMID1, CLIC4, BEND6, TRHDE, NRK, SLC2A5, APOBEC3C, INF2, KRT15, ETS1, MYOM1, TENT5A, LAYN, PALM3, PAPLN, COL4A2, UST, PLEKHG5, SYNPO2, MCC, CLEC7A, GRIK1, CACNG4, SNAI2, FAM162B, TSC22D3, SLC2A4, RASGRF2, KCNMB1, CD1E, TYROBP, CEP126, RBM24, APOL3, COL16A1, CNN3, KCNK3, APOLD1, MEIS1, CHRDL1, RGN, PDLIM3, PCDHB4, PDPN, XAF1, CD96, MEIS2, CATSPERT, ZNF532, PCOLCE, ZEB1, ZNF732, REEP2, CCL3, RAB34, TGFB3, PGR, KIF1A, RHOJ, CAMK1D, SH3BP1, GJC1, MAP3K8, ADGRA2, ASPA, AKR1C1, EFHC2, MSANTD4, GSTM4, PLEKHG4B, PLAG1, TAFA1, PSIP1, NCOA7, CCL2, ADGRB2, RND1, ANO5, KCND1, SFMBT2, HSPB7, FERMT2, ZNF354C, INSYN1, VILL, MAST4, FLT4, IGFBP6, ITGB4, CKM, MS4A1, SYNPO, ITGA3, SNPH, DYSF, GLIS1, HEG1, TWIST2, SLC6A1, FCER1A, CCDC85A, LTBP4, INSYN2A, PPP1R12B, CLTCL1, NFKBIZ, KRT13, GPR153, FERMT1, MT2A, NOTCH4, COL4A1, SPTSSB, SLCO2A1, HYCC1, AFF2, AOPEP, SLC2A9, IHO1, RHEX, CSRP1, INTS6L, IL6ST, CPED1, SAMD4A, CD59, GYPC, AMY2B, CCDC81, SEMA6D, KLHDC1, COL4A5, FYN, ADCY5, SLC18A2, MEF2A, ADAMTS4, WNT2, GABRE, OSR1, RBFOX3, RAB37, TACR2, C11orf96, ARL4D, PRELP, INMT, LRP1, SLC20A1, RGS22, BRSK1, MBNL1, DNAJB4, BDH2, UBE2QL1, ARHGAP25, DCHS1, DIXDC1, HNRNPA1L2, CCDC68, CIBAR1, MX1, SFXN5, MECOM, ACTA2, PCDHB7, CELF2, TCEAL4, SACS, RGS9, GPX7, BDKRB2, PALLD, POU2AF1, NRG1, HIPK3, KRT14, ARAP3, C3, CRYZ, RBPMS2, MRAP2, SHISAL1, SERP2, SORBS1, CDHR1, PLA2G4A, NTNG1, CADPS, TLR1, COL17A1, PLS3, ETV5, DTX3, MRC2, TSPYL2, MPZL2, RTTN, INTU, GNG11, PLCL1, NELL2, H1-1, LCN12, RAP1B, SCRN1, EPB41L2, TBX4, GPRASP1, AMT, ACKR1, PRKAR2B, TRMT9B, TUBB6, CDKN1A, TNIK, EBF3, CCL21, CDADC1, MYL9, MXRA5, GLIS2, ADAMTS9, TMEM37, GPC1, RAPGEF3, RGS16, PLEKHG1, HECW1, ANXA1, LTBP3, KLHL13, CNTN1, SLC7A5, RIMBP2, ACTB, EPAS1, GATA3, CAP2, ZNF334, TP53AIP1, OPTN, EPB41L1, RASD1, ZFP36, LDOC1, FABP3, PRDM6, LAMB2, SLC38A5, EML6, UBXN10, FXYD6, RILPL2, HTR2A, DUSP3, PDE8A, CYP4B1, MALRD1, KCNAB1, TCF21, USF1, ST6GALNAC2, MDFI, JCHAIN, CALD1, EGR3, CDH23, FGF10, GLI2, KLHL14, NLGN3, TEAD1, OLFM1, RBPMS, DPY19L1, HLA-E, SLC22A17, FAS, CITED4, OGN, BTG2, PTGS1, CAV2, CSRNP3, TUBA1A, IGFBP7, LMO3, SORCS2, RIPOR2, CXCR4, MMP19, CPAMD8, OAT, GBP4, PPP1R12A, TIAM1, VIT, GLI3, GALNT5, FGF2, PSTPIP2, DENND2A, SPRY2, S1PR3, ADGRL1, CBX7, PAK1, NFATC4, MID1, ADAM33, PCDH7, MSMB, ZC4H2, DCN, UNC5D, SOX5, BMP5, ATP1B2, ITIH5, STARD9, DMC1, CCDC88A, ISL1, CCK, SMARCD3, LRRC17, DAB1, GSTM3, SV2B, CHIC1, JHY, GSTM1, EPHA3, B3GNT5, FAT3, PLP2, SEMA3A, JAKMIP2, ABCG2, KPNA3, KIFC3, LIPG, C1S, KRT19, SAMD9L, CD40, FXYD2, PTCHD4, TSHZ2, VIM, KLF12, NDNF, FAM169A, SPOP, CPNE5, PTPRB, NGFR, DLK2, TRO, PLCD1, C16orf89, CEP68, MYLK, COCH, FOXF1, STRA6, KLF8, CXCL13, LYNX1, SERPINB5, PLK2, LGR6, ZNF608, BCO2, MAP1B, SLC7A3, IKZF1, PLN, ITPKC, RBFOX1, HLA-A, SMARCA1, CD34, MARVELD1, ABI3BP, IKZF3, TGFB2, SIGLEC6, LAMA4, DTNA, TLL1, DDB2, FNDC5, JPH2, HACD1, FAT4, ARHGAP10, MATN2, SV2A, SLA, DKK3, SMTN, CLEC1A, ACOX2, ERC2, MT1F, PPM1L, ZNF273, PLAC8, CH25H, GPX3, CCSER2, CD93, MDFIC, ACVRL1, TAGLN, PGRMC1, TSPAN11, PCM1, CNN2, KPNA5, PLEKHH2, LSAMP, NLRP3, RSPO1, DPYSL3, FOSB, CMTM3, DERA, TRAT1, PLCH2, RUSC2, SPRED1, ID1, ST6GAL2, FBXL2, KSR1, PREX2, CC2D2A, DST, GPR183, KCNT2, OLFML2A, CDKN2A, TMEM158, MTMR11, CHST3, SPRY1, CYP4F12, CHI3L2, LPAR6, CFH, GTF3C5, DGLUCY, AMOTL2, ADAMTS5, ARHGEF9, NDP, DYNC1I1, STK33, PIBF1, IL33R, PPP1R15A, RND3, NCS1, SLC9A6, COL5A1, CYS1, DGKE, MAOB, PCOLCE2, SNAP25, VCAM1, DKK1, ZNF728, MLC1, ABCA6, TMEM51, IKBIP, ZNF536, CCND2, AGPAT5, GAS6, MROH7, SELP, RSAD2, CLSTN3, B4GALT5, COL6A1, RFPL2, CPNE8, SYNGR1, CHODL, ANGPT1, COX7A1, OBI1, SMR3B, TIMP2, CACNA1H, DDIT4, LAX1, CACNA1B, CCDC122, SOX7, LCA5, RBMS1, CYTIP, RARB, SLC9B2, DLL1, ANKRD65, PHLDB1, CTF1, TRIM9, CDC42EP3, CACNB2, FOXO1, NR3C1, BMP4, NOS1, CCDC69, IL15RA, MICU3, ATP10D, ACTG2, SLITRK6, PTGIS, ADA2, PALD1, DUOXA1, MYCT1, KLF2, ATP11C, COL6A2, CEP85L, PIK3C2G, FAM153A, MUC4, TMEM132C, STOX2, SBSPON, NDRG2, SPARCL1, UPP1, MAF, CRYAB, FOXC1, EPS8, TMLHE, PSRC1, FLRT2, CASP8, FBLIM1, GAL3ST4, GFPT2, PAK3, PDGFRB, CRISPLD2, CPXM1, RBMS3, FBLN2, ADGRL3, CLIP2, NPR2, PRKG1, RFLNB, MBNL2, CCN1, SRF, SGCG, PTPRZ1, GFOD1, PRDM5, GNAZ, PTH1R, HDC, EFNB1, SOD2, FBXO27, HSF2, TCEAL3, DEDD2, KCNJ15, FHOD3, PRICKLE2, KIT, RHOB, SLC27A6, CCDC8, CDC42EP4, PYGB, RCAN1, KNDC1, ADGRL4, STAC, PABPC5, CXCL2, ATP1A2, AXL, SCUBE1, RTL5, CCN2, PHACTR1, CLIC2, KANK2, LETM2, SHROOM4, C4B, POPDC2, ZNF423, CYBRD1, TRPC1, ZFP36L2, PLCD4, BIRC3, LMCD1, CNTNAP3, RRAS, TVP23A, BTBD3, SVIL, CD69, PCDH18, EVC2, FBLN5, SMAD9, SGCB, DNAJC15, CCL4, HIC1, ZNF503, TMEM100, CPQ, PLAC9, KCNJ3, FGFR4, AOC3, COL4A3, SELE, JAK2, ACSL4, ANKDD1A, SLC46A3, TRIM22, HS6ST2, ASXL3, SLC4A3, TCEAL7, GLDN, NDC80, FREM2, GAPT, ID2, PRRX2, SPTLC3, KIF7, C1QTNF1, STK32A, B4GALT6, PDE2A, IL1B, SLC66A3, ARHGEF17, INPP1, PRKG2, MAML2, ANKRD44, NDRG4, CCDC82, CASP1, CNN1, PRIMA1, RAB11FIP2, RNASEL, RGS13, HEY1, FAM107A, KANK4, HFM1, ARHGEF25, WIPF1, TRPC6, DCLK1, GABRP, DPYSL2, XG, KLRB1, ZFP36L1, ENTPD1, FHL2, PRKD3, SCUBE3, COL4A4, TSPAN4, NPY1R, ROBO2, LAMA3, DCHS2, KCTD9, KCNMA1, KCNQ3, ADAMTS10, LRRC34, AGPAT4, CDC42EP5, QPCT, EFEMP1, STARD8, PLPP3, ANO7, CFD, MT1X, CES4A, ELAPOR2, SLC12A4, IGFBP4, PLCD3, JPH4, LARGE1, FBXO30, DRD2, HDX, MAP3K20, CNTN4, RAB9B, HHIP, FST, CGNL1, LDHB, TP63, ZYX, NDN, PLEKHG2, ACE, SNCG, CEBPB, CD207, NTN4, TEF, FHL5, SCUBE2, NR2F1, LGALS1, LMNA, GIMAP8, MASP1, GDPD4, SCD5, MAP1LC3A, EDN1, DOK4, SPRYD7, ACTN1, ATOH8, GGH, LCNL1, KDR, IFFO1, CYP3A5, DSTN, GRAMD1B, PER3, CFAP221, PURG, MSRA, PRDM8, MAN1A1, NFIL3, TLN1, COL1A2, LRP4, BMPER, MMS22L, RNF150, LRFN5, ACSL6, NYNRIN, EPHB1, CD79B, PRTFDC1, CAVIN3, PYGM, CAPN6, ZNF391, SMOC1, PRCD, GNG7, PMP22, GPM6B, SRGN, PRNP, ANKRD45, TACC1, COL5A3, CAV1, ISYNA1, KCNH2, NAV2, ARSJ, NRXN2, TPST1, RAI2, SYT11, PTPRG, KRT5, FGFR1, ZNF208, JUND, VWA5A, CCDC158, LAPTM4B, TENM2, C7, FLT1, CACNB4, MKX, RHBDL3, GADD45A, EYA4, CEP120, MACROH2A2, ECM1, SH3PXD2A, APOL1, MXRA8, SLC24A3, PID1, FMN2, DOCK3, GRIA3, CACNA2D1, CTTNBP2, PTPRQ, CDO1, FBXL7, PARP3, NNT, PGAP1, SLIT3, BTG3, IER2, MRGPRF, BLK, RARRES2, RPAP3, JDP2, PRPH2, SERPINE1, CNNM1, NR4A3, ACOT11, CXCL12, NPAS3, TRANK1, FLI1, EDNRB, SRPX, GPRC5B, EBF1, LDB3, EFEMP2, TPM2, GPR85, FAXDC2, ANXA6, ABCC8, IL15, RIMS4, NFATC2, CFAP46, ARHGAP24, ADGRL2, KCNJ8, ZNF185, CES1, RAB40A, MTMR10, RASGRP2, PAPPA, SYCP2, STK17B, PNCK, SCG2, KIF26B, APBB1, HFE, MATCAP1, CLXN, SAMD11, CD200, PROM1, SH3PXD2B, MYORG, KCNN3, NID2, SUSD2, ADRA1A, H1-3, LINGO2, MOB3B, ZDHHC15, IQSEC3, DPT, ROBO3, DIPK1A, SLC4A8, DUSP1, HPSE2, SEMA3G, PYHIN1, IL6, IFI44L, NRGN, CDH3, OBSCN, PLCL2, FAM124A, AKR1C3, TPM1, CA11, OCA2, WWTR1, FRMD6, ME1, GIMAP5, SPATA6, ATRNL1, TDO2, ID3, EYA1, RNF180, LRCH2, RCBTB2, GPX8, SH3BGRL, CLMB, REV3L, ST3GAL6, RGMA, GNAI2, HPGDS, PRDM11, ANO6, PDZRN4, PER1, THSD4, CCDC80, PRICKLE1, EPHA2, ITGB8, NUDT10, ADGRF5, MYOM2, NEDD4, ANO2, SEC14L1, RIMS2, NT5E, CNTNAP1, ELN, ST8SIA4, TINAGL1, ARRDC2, ZCCHC18, KIAA1755, HDAC9, TNFRSF10D, TBC1D1, CORO2B, LCN10, SAMD9, DACH1, CSRP2, PLAGL1, TRPM6, OLFML3, ITGA8, PGAP4, MITF, ARHGEF6, COPZ2, NR5A2, COL13A1, C5orf34, WASHC2A, FXYD1, HYDIN, WNT4, CCDC181, ARHGAP20, CFAP300, IPCEF1, PDE1C, ITM2C, FLNA, ACSS3, GNPTAB, GRK5, EOMES, USP27X, ITPRID2, TBX5, PPP1R18, CIART, ITGA5, PLEKHA2, NTF3, ADGRB3, CLIP3, PDE8B, IL33, RHOQ, MAP1LC3B, CEP162, ECM2, LUM, ABCC9, F10, GRIK2, CCL14, KLHL15, ILK, SLC14A1, GSTM2, AP3B2, HEPH, NINL, TNC, GPR34, FILIP1, CLIC6, ELF4, DEPDC7, SETBP1, FOS, CYYR1, SAMSN1, PTGS2, CHRFAM7A, ADGRD1, NAALAD2, TMEM237, EPB41L3, SERPING1, CPNE2, FOXF2, CYGB, PDE11A, CDH10, P2RX1, PTGDS, NOTCH1, DUOX1, OLFM4, CCDC136, RGS7BP, NTN1, LAMC2, APBB1IP, MLKL, LRRN3, RGCC, FAXC, PHF11, SPOCK3, ELMO1, EGFLAM, RNF122, B2M, KCNK5, P2RX2, IER5, FEZ1, PI16, TRPC4, PEG3, SPTBN1, DACT1, TENM3, SERPINB9, MRAS, LYVE1, HMCN1, ST3GAL5, NFASC, MYO15B, FXYD5, PLAT, DRC11, MARCHF1, RHBDF2, CHN1, TRIP6, KCNB1, GLT8D2, MYO7A, IRAG1, PLSCR4, CDC37L1, THSD1, RNASEH2B, STX11, WWC2, PNMA8A, G0S2, PCP4L1, LCAT, HAS2, ROR2, PODN, AKR1E2, TCEAL2, RBMS2, DPYD, NEK10, AKAP12, TTC28, UBA7, DNAAF9, SELENOM, CD3D, QSOX1, ARID5A, SPEG, CPVL, ELAVL3, AHDC1, ZNF660, FBLN1, TMTC1, YAP1, FAHD2B, ACSF2, SSBP2, MCF2, JCAD, GAS1, COL18A1, FAM184A, ZNF655, ADH1B, TCF4, LMO4, MMP2, MS4A2, RNF112, NALF1, C1QTNF7, IFIT5, SLFN12, IL18R1, HAPLN1, AOX1, CX3CR1, PDGFRA, ZC3H12B, THBS1, CLDN5, IRF1, MFAP4, PPP1R3B, EDIL3, RSPO3, VWDE, KIAA1586, ACTC1, AKNA, TUB, HCLS1, EHD2, TLR2, COL9A1, MAP7D3, STXBP5L, TCIM, EGR2, RBM43, GATA6, DENND5B, ANKRD35, DRD1, HOXD11, BRINP1, TEX9, RGL3, KIAA1210, EVA1C, MAMLD1, H4C5, SOD3, RASA3, LONRF3, DNAH11, JAK3, VCAN, GATA5, PALM, APOD, PMFBP1, C3orf70, LIMS2, CNR1, LRRC49, TBL1X, THBD, COL4A6, MEIS3, KLRD1, FILIP1L, MYOCD, HHAT, HTRA1, SDC3, ATP1B1, APLF, PABPC4L, PLEKHO2, VCL, NCKAP5L, HECTD2, ZNF257, GSPT2, CASP2, MEF2C, VAMP1, RASD2, GAB3, GNRH1, F8, CNTLN, HSPG2, VPS36, ZNF483, ECRG4, A2M, KY, MMP16, PHLDA1, SEMA3E, HLF, ZFAND5, GNA14, PARVA, EIF3CL, CCBE1, SFXN3, MMP14, CA8, ZNF454, TIPE3, RBP1, KLF6, CAVIN1, GATM, ISLR, CYB5R2, TAF7L, DENND2B, TPM4, KCTD12, EDNRA, FER, PPP1R3C, SCN7A, TTLL3, DLL4, CPA3, VWCE, TNS4, BMP7, FMO2, PPP1R1A, SORBS3, KIAA0408, GNAO1, CD248, FZD3, TNKS, WDFY2, MSX2, PTCHD1, ETS2, ITIH3, AVPI1, ZNF90, MED4, PDLIM7, RPS6KL1, IFI16, SMIM10, LTF, ECHDC1, GREB1L, ACVR1C, CXCL1, CSRNP1, BCL11A, PJA1, EMP1, CLMP, COQ10A, SACK1B, JAZF1, CLSTN2, COL14A1, FSCN1, GPCPD1, ICA1L, TGFBR3, HSD11B1, IL4R, SGCD, MT1G, CREBRF, GADD45B, ST8SIA1, CNRIP1, CHST15, RUNX1T1, STMN3, TMEM200A, PLEKHG3, SCHIP1, KCNC4, CSPG4, LPAR1, PPARGC1A, AKAP19, BCL6, WFDC2, ABCC3, CCL28, IFI44, DIPK2B, CDKN1C, PIEZO2, SGK1, ARHGAP23, SLC16A7, SH2D3A, ANO4, PARP6, ZNF846, BNC2, ARL4C, RASL12, KIF12, NEGR1, GPX2, ANXA2, GALNT13, ARK2C, LACC1, SSX2IP, CSF1, TSHZ3, PTGDR, PRSS16, ZNF516, CPE, GEM, WSCD2, IQCJ-SCHIP1, CDIN1, TP53INP2, LRRK2, GPM6A, RAP1A, LAMB3, SLC8A1, PCP4, FLNC, PLIN2, CDK15, KLF9, ZNF853, TYRO3, FGFR2, DGKH, MR1, IFI27L2, SYT13, CLIP4, TSPAN18, TIMP3, EMILIN1, STRN3, PCGF5, ITPR1, LGALS3BP, LHFPL2, FHL1, NPTX2, LST1, IRAK3, KLF4, L3MBTL4, DBNDD2, AFAP1L1, PLCG2, ZNF804A, PEAK1, RNF175, ETV4, FOXQ1, ALDH1A2, PCDH10, RAPGEFL1, ID4, CPEB1, KCNN4, MMRN2, DUSP6, ZNF711, STC1, TMEM35A, ADAMTS12, FAM217B, SHISA9, ALS2CL, MYADM, DNAJC18, PRKCB, MN1, MYL6, ALDH2, SCARA3, COLGALT2, SLFN11, POGLUT3, SERPINB1, GFRA1, FRMD3, RPRM, INPP5B, KCNQ5, CRIP3, TLR10, MAGI2, ZCCHC24, RUBCNL, AHNAK2, TNFRSF1B, IL17RD, LDB2, ITM2B, ZNF676, CAMK2G, EMP3, HLA-F, LPCAT2, SERPINF2, OSMR, VSTM4, BMP1, GNG2, RIN3, PWWP3B, TAMALIN, HS3ST3B1, WRN, SCML1, CEACAM1, EPHA7, PKD2, NES, BHMT2, ITGA1, HMGCLL1, PLB1, GSTM5, RSPH14, HSPA4L, DLC1, SYT15, NHSL2, MCAM, SOCS3, KL, TLR3, MYOF, ADCYAP1R1, TSPAN2, ARHGEF4, PRDM1, SERPINA5, S100A16, B3GALNT1, FCRL2, SYNM, SLC16A5, FES, ZNF519, NAALADL1, F3, H4C6, ENPP2, B3GALT1, CNTNAP3B, RADX, TPSAB1, CRYBG3, SERPINE2, HRH2, GMPR, GPR161, CCDC178, GPR155, GPR173, DUSP19, TRAF5, RGL1, SULF2, GBP1, RSPO2, PEAR1, ITGB6, GBP2, C1QTNF2, APOBEC3G, LONRF1, ELK3, NELL1, EFHD2, UBASH3B, FCRLA, SPATA18, VANGL2, CDIP1, EHBP1L1, SNX7, PDGFC, AKAP11, SPAG9, ARMCX4, FCRL1, GLIS3, LAMA2, ROR1, LEPR, UNC5B, PNRC1, ZNF730, ARMCX1, CD83, PARM1, MYOZ3, UCHL1, MMP7, BTNL9, SH3KBP1, VASH2, TGFBR2, PDE6B, EMCN, HTRA3, AGBL2
Column: mmc3.xlsx-S4B_down_PCa_vs_benign-The_down-regulated_genes_in_primary_group_compared_to_benign_group

Paper: PMC10130690 (part 1 of 4)
